Gene lists read by software from the paper's tables and supplementary files (Rummagene). Names were converted to human gene symbols, whatever the organism studied; row order is not kept.

Genes (82): ACTN1, ACTN2, AK5, ALDOB, ARL3, CALM1, CALM3, CCT2, CCT3, CCT4, CCT5, CDKL1, CEP76, CNGA2, CNGA3, COIL, COX5A, CTNNB1, CYGB, CYP2W1, DAP3, DCHS1, DNAAF11, DNAAF19, DNAAF3, DNALI1, DYNC2I1, DYNC2LI1, DYNLT5, EEF1A1, ELAVL1, EPS15L1, EXOC7, FAIM2, FLOT1, GLI3, GNG5, GRINA, GTPBP3, HIF1AN, HSCB, IFT140, IFT172, IFT20, IFT22, IFT38, IFT52, IFT54, IFT56, IFT57, IFT81, IFT88, KIF17, KIF3A, KIF3B, KIF3C, KIFAP3, LHX1, LZTFL1, MAK, MOS, NUDCD3, ODR4, PAX2, PCM1, PPIF, RAB8A, RFX1, RFX2, RFX3, RP2, SLC12A8, SMO, TEKT3, TMTC2, TUBB, TUBB4A, USP21, VANGL2, WDR19, WNK1, ZC2HC1A
Column: supp_gkw897_nar-01956-z-2016-File009.xlsx-Table_S9-Unnamed_7
Caption: SUPPLEMENTARY DATA

Genes (5): PAX2, RPE, SLC12A8, TEKT3, TUBB4A
Column: supp_gkw897_nar-01956-z-2016-File009.xlsx-Table_S12-Unnamed_1
Caption: SUPPLEMENTARY DATA

Paper: PMC5175370
